Paper: PMC12392666
Gene lists read by software from the paper's tables and supplementary files (Rummagene). Names were converted to human gene symbols, whatever the organism studied; row order is not kept.

Column: 12920_2025_2186_MOESM1_ESM.docx-0-Invitae_Lab
Genes (324): ABCA4 ABCC6 ABHD12 ACBD5 ACO2 ADAM9 ADAMTS18 ADAMTSL4 ADGRA3 ADGRV1 ADIPOR1 AGBL5 AHI1 AHR AIPL1 ALMS1 ARHGEF18 ARL13B ARL2BP ARL3 ARL6 ARMC9 ARSG ASRGL1 ATF6 ATOH7 B9D1 BBIP1 BBS1 BBS10 BBS12 BBS2 BBS4 BBS5 BBS7 BBS9 BEST1 C1QTNF5 CA4 CABP4 CACNA1F CACNA2D4 CAPN5 CC2D2A CCT2 CDH23 CDH3 CDHR1 CEP164 CEP19 CEP250 CEP290 CEP41 CEP78 CEP83 CERKL CFAP410 CHM CIB2 CISD2 CLCC1 CLN3 CLN5 CLN6 CLN8 CLRN1 CNGA1 CNGA3 CNGB1 CNGB3 CNNM4 COL11A1 COL11A2 COL18A1 COL2A1 COL9A1 COL9A2 COL9A3 CPLANE1 CRB1 CRX CSPP1 CTNNA1 CTSD CWC27 CYP4V2 DHDDS DHX32 DHX38 DNAJC17 DRAM2 DSCAML1 DTHD1 DYNC2I2 EFEMP1 ELOVL4 EMC1 ERCC6 EXOSC2 EYS FAM161A FBLN5 FLVCR1 FRMD7 FSCN2 FZD4 GDF6 GNAT1 GNAT2 GNB3 GNPTG GNS GPR143 GPR179 GPR45 GRM6 GRN GUCA1A GUCA1B GUCY2D HARS1 HGSNAT HK1 HMCN1 HMX1 IDH3A IDH3B IFT140 IFT172 IFT27 IFT38 IFT43 IFT54 IFT74 IFT80 IFT81 IFT88 IMPDH1 IMPG1 IMPG2 INPP5E INVS IQCB1 ITM2B JAG1 KCNJ13 KCNV2 KIAA0586 KIAA1549 KIF11 KIF7 KIZ KLHL7 LCA5 LRAT LRIT3 LRP2 LRP5 LYST LZTFL1 MAK MAPKAPK3 MERTK MFN2 MFRP MFSD8 MKKS MKS1 MPDZ MTPAP MTTP MYO7A NAGLU NBAS NDP NEK2 NEUROD1 NMNAT1 NPHP1 NPHP3 NPHP4 NR2E3 NR2F1 NRL NYX OAT OCA2 OFD1 OPA1 OPA3 OPN1SW OR2W3 OTX2 P3H2 PAX2 PAX6 PCARE PCDH15 PCYT1A PDE6A PDE6B PDE6C PDE6D PDE6G PDE6H PDZD7 PEX1 PEX10 PEX11B PEX12 PEX13 PEX14 PEX16 PEX19 PEX2 PEX26 PEX3 PEX5 PEX6 PEX7 PHYH PITPNM3 PLA2G5 PLK4 PNPLA6 POC1B POC5 POMGNT1 PPT1 PRCD PRDM13 PROM1 PRPF3 PRPF31 PRPF4 PRPF6 PRPF8 PRPH2 PRPS1 RAB28 RAX2 RBP1 RBP3 RBP4 RCBTB1 RD3 RDH11 RDH12 RDH5 REEP6 RGR RGS9 RGS9BP RHO RIMS1 RLBP1 ROM1 RP1 RP1L1 RP2 RP9 RPE65 RPGR RPGRIP1 RPGRIP1L RS1 RTN4IP1 SAG SAMD11 SCLT1 SDCCAG8 SEMA4A SGSH SIX6 SLC24A1 SLC24A5 SLC45A2 SLC7A14 SNRNP200 SPATA7 SPP2 TCTN1 TCTN2 TCTN3 TEAD1 TIMM8A TIMP3 TMED7 TMEM107 TMEM126A TMEM138 TMEM216 TMEM231 TMEM237 TMEM67 TOPORS TREX1 TRIM32 TRNT1 TRPM1 TSPAN12 TTC21B TTC8 TTLL5 TTPA TUB TUBGCP4 TUBGCP6 TULP1 TYR TYRP1 UNC119 USH1C USH1G USH2A VCAN VPS13B WDPCP WDR19 WFS1 WHRN ZNF408 ZNF423 ZNF513

Column: 12920_2025_2186_MOESM3_ESM.pdf-2-Unnamed_1
Genes (7): ADGRV1 BBS1 BBS2 BEST1 CACNA1F CEP290 RHO

Column: 12920_2025_2186_MOESM3_ESM.pdf-3-Unnamed_1
Genes (12): ALMS1 ARSG CEP78 CERKL CHM CLRN1 CNGA1 CNGA3 CNGB3 CRB1 CRX EYS

Column: 12920_2025_2186_MOESM3_ESM.pdf-4-Unnamed_1
Genes (9): HGSNAT INPP5E MERTK MYO7A NR2E3 NYX OPA1 PCDH15 PDE6B

Column: 12920_2025_2186_MOESM3_ESM.pdf-5-PEX1
Genes (10): PRPF31 PRPH2 RDH12 RP1 RP2 RPE65 RPGR RS1 SNRNP200 TIMP3
